Paper: PMC4375298
Source: Rummagene, which extracts columns of genes from supplementary tables. Genes are given as human symbols even where the study used another organism, and not in the table's order.

Column: 13277_2014_2786_MOESM9_ESM.docx-0-Gene_Symbol
Caption: fold-change values (full differential expression analysis can be found in Supplementary Tables S6 and **S7**)  (DOCX 21 kb)
Genes (35): MT1G ZNF234 ZNF727 MYCBPAP ARSG LACC1 AGBL2 C19orf33 FOXP1 NETO2 MARVELD3 FAM221A HELZ MED1 LFNG EIF2S3 RSRP1 SHISA5 RADIL COL17A1 AKAP8L LGALS7B MTAP ZNF671 HNRNPA3 GALNT10 CTH CXXC4 UMOD KCNJ14 CPE MT1E SRGAP1 ZNF714 FOXP2

Column: 13277_2014_2786_MOESM9_ESM.docx-0-Gene_Symbol_1
Caption: fold-change values (full differential expression analysis can be found in Supplementary Tables S6 and **S7**)  (DOCX 21 kb)
Genes (30): TBX21 TCF7L1 GFRA1 DUSP3 BEGAIN DTYMK KRT15 TARDBP FGF7 CCDC85C NCS1 ALKBH5 CBR1 CIB2 NGEF ZSCAN2 NCOA7 BMP7 MYBPC2 IGFBP5 FZD5 MELTF NFASC OTOF RTN4R CRABP1 NCF2 LGALSL PRR4 HS3ST1

Column: 13277_2014_2786_MOESM8_ESM.docx-0-Gene_Symbol
Caption: their respective fold-change values (full differential expression analysis can be found in Supplementary Tables **S6**)  (DOCX 36 kb)
Genes (91): DEPDC1 LMNB2 OSBPL3 HASPIN TMSB15A RACGAP1 DLAT AUNIP SNX3 PRC1 RAD51 CDCA5 PIF1 MMP1 PIMREG CDCA7 SNX5 RIOK3 POLQ DSCC1 YBX1 TIMM8A HMMR E2F8 AGO2 CCT5 CDT1 MUC4 UHRF1 GPSM2 ITPR3 CTPS1 BID OIP5 OR7E24 HILPDA E2F1 EZH2 PSMG1 TCF3 SKA3 MEX3A LAD1 SMOX NCAPG CDC45 RAD54L SGO1 PPAT PFKP VEGFA CDCA8 AMD1 KNL1 CTSV TROAP NANOS1 KPNA4 SSC4D PKMYT1 STMN1 TICRR HDAC2 SOX11 DLGAP5 PSAT1 SMC4 NCBP2 DEFB1 FANCI KPNA2 CCNB2 DHCR7 S100A8 MCM10 ASPM YBX2 PABPC1 CDCA2 TK1 NFIL3 PTTG2 PATL1 CENPN KRT81 NCAPH KIF23 DHFR ADM FOXK2 CIT

Column: 13277_2014_2786_MOESM8_ESM.docx-0-Gene_Symbol_1
Caption: their respective fold-change values (full differential expression analysis can be found in Supplementary Tables **S6**)  (DOCX 36 kb)
Genes (100): DNAJC1 SMOC2 DOCK1 DCN PPOX COL5A2 DOK1 TMEM25 C5orf15 EVL ADD3 PBX1 COL1A1 SKP1 ZG16B THBS2 ELP2 HAPSTR1 MRNIP TMEM9B AP3B1 HTRA1 SLC44A1 COMMD3 JKAMP CX3CR1 ZBED5 LOXL1 LAMP5 DKK3 KLHDC9 NOP53 DCPH1 CTSK SPARC IL6ST APBB2 ZBTB20 CYP4X1 TRIM45 MOSMO FANK1 KCNK15 RSPH1 ZC3H6 ATOSA FAXDC2 CCNDBP1 CRY2 ARMCX2 CREBRF LHFPL6 HEYL SUSD3 TENT2 DMXL1 IQCK RERG TGOLN2 IGF2 MINDY1 TAF7 NOTCH2 BMI1 SH3BGRL DOCK10 KCTD6 FBN1 CSNK1G3 KIF16B INPP4B GRP AKIP1 KIFAP3 MRTFB PDGFRB KTN1 RUNX1 ABAT PSPC1 MICU2 ANKRA2 HACD3 COL3A1 ITPR1 RALGAPA1 P4HTM FAM174A QSOX1 EXOC6 GASK1B EPHX2 KLHDC2 AKAP9 NEFH CCDC74B SULF2 TRAPPC13 BTG2 RBMS3
